Source: Rummagene, which extracts columns of genes from supplementary tables. Genes are given as human symbols even where the study used another organism, and not in the table's order.

Genes (5): MLH1 MSH6 PMS2 TP53 MSH2
Column: 41598_2017_Article_8413.nxml--Antibody
Caption: Paraffin-embedded tumor tissues were examined for MLH**1**  The primary antibody of MLH1, MSH2, MSH6, PMS2, β-Tubulin III, P53, Ki67 and TOPIIα used in this studyMLH1MSH2MSH6PMS2β-Tubulin IIIP53Ki-67TOPIIα

Paper: PMC5554205
